Paper: PMC6877618
Gene lists read by software from the paper's tables and supplementary files (Rummagene). Names were converted to human gene symbols, whatever the organism studied; row order is not kept.

Column: 41467_2019_13259_MOESM2_ESM.xlsx-Fig4d-Figure_4s
Genes (9): DHX9, HNRNPC, MATR3, NONO, PA2G4, PARK7, PCBP1, PHB1, SRSF2
